Paper: PMC13547968
Source: Rummagene, which extracts columns of genes from supplementary tables. Genes are given as human symbols even where the study used another organism, and not in the table's order.

Column: v1.xml-TABLE_2-Gene_symbol
Genes (21): PNRC1 PLAUR TGM2 PTEN EPOR CXCR4 MXI1 IL1B RRAGD TLR4 CYB5R3 PFKL PTGS2 SELENBP1 NFIL3 MMP9 SIAH2 ADM PPP1R15A CXCL8 EGLN1

Column: v1.xml-TABLE_3-MCC; v1.xml-TABLE_3-MNC; v1.xml-TABLE_3-Degree; v1.xml-TABLE_3-Closeness; v1.xml-TABLE_3-Radiality; and 1 more
Genes (10): IL1B PLAUR TLR4 CXCL8 PTGS2 ADM PPP1R15A CXCR4 PTEN MMP9
